Source: Rummagene, which extracts columns of genes from supplementary tables. Genes are given as human symbols even where the study used another organism, and not in the table's order.

Genes (5): AR, BRAF, PDK1, PEA15, SYK
Column: Table_8.DOCX-0-ROC1; Table_8.DOCX-0-ROC2
Caption: ability (Supplementary Figure 1), and the comparison between these markers can be seen in **Supplementary Table 2**  Click here for additional data file

Paper: PMC8027127
